Paper: PMC12427037
Gene lists read by software from the paper's tables and supplementary files (Rummagene). Names were converted to human gene symbols, whatever the organism studied; row order is not kept.

Column: Table1.docx-0-Hotspot_genes
Genes (22): AKT1, AKT2, AKT3, ALK, AR, ARAF, AXL, BRAF, BTK, CBL, CCND1, CDK4, CDK6, CHEK2, CSF1R, CTNNB1, DDR2, EGFR, ERBB2, ERBB3, ERBB4, ERCC2

Column: Table1.docx-0-Hotspot_genes_1
Genes (22): ESR1, EZH2, FGFR1, FGFR2, FGFR3, FGFR4, FLT3, FOXL2, GATA2, GNA11, GNAQ, GNAS, H3-3A, H3C2, HNF1A, HRAS, IDH1, IDH2, JAK1, JAK2, JAK3, KDR

Column: Table1.docx-0-Hotspot_genes_2
Genes (22): KIT, KNSTRN, KRAS, MAGOH, MAP2K1, MAP2K2, MAP2K4, MAPK1, MAX, MDM4, MED12, MET, MTOR, MYC, MYCN, MYD88, NFE2L2, NRAS, NTRK1, NTRK2, NTRK3, PDGFRA

Column: Table1.docx-0-Hotspot_genes_3
Genes (21): PDGFRB, PIK3CA, PIK3CB, PPP2R1A, PTPN11, RAC1, RAF1, RET, RHEB, RHOA, ROS1, SF3B1, SMAD4, SMO, SPOP, SRC, STAT3, TERT, TOP1, U2AF1, XPO1

Column: Table1.docx-0-Full-length_genes
Genes (16): ARID1A, ATM, ATR, ATRX, BAP1, BRCA1, BRCA2, CDK12, CDKN1B, CDKN2A, CDKN2B, CHEK1, CREBBP, FANCA, FANCD2, FANCI

Column: Table1.docx-0-Full-length_genes_1
Genes (16): FBXW7, MLH1, MRE11, MSH2, MSH6, NBN, NF1, NF2, NOTCH1, NOTCH2, NOTCH3, PALB2, PIK3R1, PMS2, POLE, PTCH1

Column: Table1.docx-0-Full-length_genes_2
Genes (16): PTEN, RAD50, RAD51, RAD51B, RAD51C, RAD51D, RB1, RNF43, SETD2, SLX4, SMARCA4, SMARCB1, STK11, TP53, TSC1, TSC2

Column: Table1.docx-0-Copy_number_genes
Genes (22): AKT1, AKT2, AKT3, ALK, AR, AXL, BRAF, CCND1, CCND2, CCND3, CCNE1, CDK2, CDK4, CDK6, EGFR, ERBB2, ESR1, FGF19, FGF3, FGFR1, FGFR2, FGFR3

Column: Table1.docx-0-Copy_number_genes_1
Genes (21): FGFR4, FLT3, IGF1R, KIT, KRAS, MDM2, MDM4, MET, MYC, MYCL, MYCN, NTRK1, NTRK2, NTRK3, PDGFRA, PDGFRB, PIK3CA, PIK3CB, PPARG, RICTOR, TERT

Column: Table1.docx-0-Gene_fusions_inter-_and_intragenic
Genes (17): AKT2, ALK, AR, AXL, BRAF, BRCA1, BRCA2, CDKN2A, EGFR, ERBB2, ERBB4, ERG, ESR1, ETV1, ETV4, ETV5, FGFR1

Column: Table1.docx-0-Gene_fusions_inter-_and_intragenic_1
Genes (17): FGFR2, FGFR3, FGR, FLT3, JAK2, KRAS, MDM4, MET, MYB, MYBL1, NF1, NOTCH1, NOTCH4, NRG1, NTRK1, NTRK2, NTRK3

Column: Table1.docx-0-Gene_fusions_inter-_and_intragenic_2
Genes (17): NUTM1, PDGFRA, PDGFRB, PIK3CA, PPARG, PRKACA, PRKACB, PTEN, RAD51B, RAF1, RB1, RELA, RET, ROS1, RSPO2, RSPO3, TERT

Column: Table2.docx-0-Gene
Genes (22): AKT1, AR, ARID1A, ATM, BRAF, BRCA1, BRCA2, FANCA, FANCI, FBXW7, KLF4, MED12, NF2, NOTCH3, PIK3CA, PMS2, PTEN, SMARCB1, SMO, STK11, TP53, TRAF7
